Source: Rummagene, which extracts columns of genes from supplementary tables. Genes are given as human symbols even where the study used another organism, and not in the table's order.

Genes (22): ASPM CDC25A CDC45 CDC6 CXCL10 DHFR DKK1 DTL ESCO2 GINS1 H2AC4 LCORL LYZ MCM10 MCM4 NME1 NTS ORM2 RABL2A SLC6A14 SPCS2 UBD
Column: wellcomeopenres-1-10688.nxml--Up-regulated_genes
Caption: while 129 genes were down-regulated in Huh 7.5 cells, 72 hours post-stimulation ( Supplementary **Table 1**)  Table showing top 20 genes differentially regulated in Huh7.5 cells in response to 100ng/ml of IL-27 at 72 hrs post stimulationGene symbolUSP17L6PUIMC1FOSEGR1JUNRPPH1TMEM191APIK3IP1RNU22GADD45BSMA4FMO1LOC642838BTG2GDF15RFC1PLK2FOSBDKFZP564O0823LOC100128868JUNBDIO1DUSP1

Genes (17): BTG2 DIO1 DUSP1 EGR1 FMO1 FOS FOSB GADD45B GDF15 JUN JUNB PARM1 PIK3IP1 PLK2 RFC1 SMN1 UIMC1
Column: wellcomeopenres-1-10688.nxml--Unnamed_3

Paper: PMC5207303
